Source: Rummagene, which extracts columns of genes from supplementary tables. Genes are given as human symbols even where the study used another organism, and not in the table's order.

Genes (96): ACP6 ADAMTS13 AGRP AMBP ANPEP BMP6 CA5A CCDC80 CCL15 CCL16 CCL17 CCL2 CCL24 CD163 CD164 CD2AP CDH5 CDHR5 CHI3L1 CHIT1 CHRDL2 CLMP CLUL1 COMT CTRC CTSD CTSH CXCL1 CXCL16 DDC DLK1 DPP7 ENPP7 ENTPD5 EPCAM FCRL1 GLO1 GRN HAVCR1 ICAM2 IGFBPL1 IL16 IL17D IL17RA IL18 IL27 IL2RA IL36R IL6R KITLG KLK10 LGALS3 LGALS4 LPL LRIG1 LRP11 MARCO MEP1B MEPE MERTK MMP12 MMP3 NOMO1 NPTXR PAPPA PCSK9 PDCD1LG2 PILRB PON3 PRSS27 QDPR RARRES2 RTN4R SELE SELP SELPLG SERPINA12 SERPINB8 SIRPA SLAMF7 SPON1 SPP1 SSC4D SUMF2 TFPI TNFRSF10A TNFRSF10C TNFRSF11A TNFRSF13B TNFSF13B TRAP TREML2 TYMP TYRO3 VWF XCL1
Column: 41467_2020_20079_MOESM19_ESM.xlsx-Supplementary_Data_16-Unnamed_1
Caption: Supplementary Data 16

Genes (70): ACP6 AGRP AMBP ANPEP CA5A CCL15 CCL16 CCL24 CD164 CD2AP CDHR5 CHI3L1 CHIT1 CLMP CLUL1 COMT CTSD CTSH DDC DLK1 DPP7 ENPP7 ENTPD5 FCRL1 GLO1 HAVCR1 IGFBPL1 IL16 IL17D IL17RA IL27 IL2RA IL36R IL6R KLK10 LGALS3 LRIG1 LRP11 MARCO MEP1B MMP12 MMP3 NOMO1 NPTXR PCSK9 PDCD1LG2 PILRB PON3 QDPR RARRES2 RTN4R SELP SELPLG SERPINA12 SERPINB8 SIRPA SLAMF7 SPON1 SPP1 SSC4D SUMF2 TFPI TNFRSF10A TNFRSF10C TNFRSF11A TNFSF13B TRAP TREML2 TYRO3 XCL1
Column: 41467_2020_20079_MOESM4_ESM.xlsx-cis-Unnamed_1
Caption: We identify **1**  Supplementary Data 1

Genes (80): ACP5 ACP6 AGRP AMBP ANPEP BLMH CA5A CCL15 CCL16 CCL24 CD164 CD2AP CDHR5 CHI3L1 CHIT1 CLMP CLUL1 COMT CTSD CTSH DDC DLK1 DPP7 EBI3 ENPP7 ENTPD5 FCGR2B FCRL1 GLO1 HAVCR1 HSPB1 IGFBPL1 IL16 IL17D IL17RA IL1R2 IL2RA IL33R IL36R IL6R KLK10 LGALS3 LGALS9 LRIG1 LRP11 MARCO MEP1B MMP12 MMP3 NOMO1 NPTXR OSCAR PCSK9 PDCD1LG2 PDGFA PILRB PON3 QDPR RARRES2 RTN4R SELP SELPLG SERPINA12 SERPINB8 SFTPD SIRPA SLAMF7 SPON1 SPP1 SSC4D SUMF2 TFPI TFRC TNFRSF10A TNFRSF10C TNFRSF11A TNFSF13B TREML2 TYRO3 XCL1
Column: 41467_2020_20079_MOESM4_ESM.xlsx-cis-Unnamed_28
Caption: We identify **1**  Supplementary Data 1

Genes (79): ACP5 ACP6 AGRP AMBP ANPEP BLMH CA5A CCL15 CCL16 CCL24 CD164 CD2AP CDHR5 CHI3L1 CHIT1 CLMP CLUL1 COMT CTSD CTSH DDC DLK1 DPP7 ENPP7 ENTPD5 FCGR2B FCRL1 GLO1 HAVCR1 HSPB1 IGFBPL1 IL16 IL17D IL17RA IL1R2 IL2RA IL33R IL36R IL6R KLK10 LGALS3 LGALS9 LRIG1 LRP11 MARCO MEP1B MMP12 MMP3 NOMO1 NPTXR OSCAR PCSK9 PDCD1LG2 PDGFA PILRB PON3 QDPR RARRES2 RTN4R SELP SELPLG SERPINA12 SERPINB8 SFTPD SIRPA SLAMF7 SPON1 SPP1 SSC4D SUMF2 TFPI TFRC TNFRSF10A TNFRSF10C TNFRSF11A TNFSF13B TREML2 TYRO3 XCL1
Column: 41467_2020_20079_MOESM4_ESM.xlsx-cis-Unnamed_30
Caption: We identify **1**  Supplementary Data 1

Genes (67): ACP6 AGRP AMBP ANPEP CA5A CCL15 CCL16 CCL24 CD164 CD2AP CDHR5 CHI3L1 CHIT1 CLMP CLUL1 COMT CTSD CTSH DDC DLK1 DPP7 ENPP7 ENTPD5 FCRL1 GLO1 HAVCR1 IGFBPL1 IL16 IL17D IL17RA IL1R2 IL36R IL6R KLK10 LRIG1 LRP11 MARCO MEP1B MMP12 MMP3 NOMO1 NPTXR PCSK9 PDCD1LG2 PILRB PON3 QDPR RARRES2 RTN4R SELP SELPLG SERPINA12 SERPINB8 SFTPD SLAMF7 SPON1 SPP1 SSC4D SUMF2 TFPI TNFRSF10A TNFRSF10C TNFRSF11A TNFSF13B TREML2 TRRAP TYRO3
Column: 41467_2020_20079_MOESM4_ESM.xlsx-cis-Unnamed_32
Caption: We identify **1**  Supplementary Data 1

Genes (29): ADAMTS13 BMP6 CCDC80 CCL17 CCL2 CD163 CDH5 CHRDL2 CTRC CXCL1 CXCL16 EPCAM GRN ICAM2 IL18 KITLG LGALS4 LPL MEPE MERTK PAPPA PDCD1LG2 PRSS27 SELE TNFRSF10C TNFRSF13B TYMP VWF XCL1
Column: 41467_2020_20079_MOESM4_ESM.xlsx-trans-Unnamed_1
Caption: We identify **1**  Supplementary Data 1

Genes (16): ABO ACKR1 APOE CMTM1 CXCR6 F12 FUT2 GRK5 KLKB1 MGAT5 NLRC4 PLAUR PRG2 SLC10A2 SORT1 TNFSF13B
Column: 41467_2020_20079_MOESM4_ESM.xlsx-trans-Unnamed_28; 41467_2020_20079_MOESM4_ESM.xlsx-trans-Unnamed_30
Caption: We identify **1**  Supplementary Data 1

Genes (248): ACE2 ACP6 ADAMTS13 ADGRE2 ADGRG2 ADM AGRP AHCY ALCAM ALDH1A1 AMBP ANGPT2 ANGPTL1 ANGPTL7 ANPEP ANXA11 ANXA4 APEX1 APLP1 ARG1 AXL AZU1 BAG6 BMP6 BOC CA13 CA5A CANT1 CASP3 CCDC80 CCL15 CCL16 CCL17 CCL2 CCL24 CCL3 CD163 CD164 CD1C CD2AP CD4 CD40LG CD79B CD84 CD93 CDH2 CDH5 CDHR5 CEACAM8 CHI3L1 CHIT1 CHRDL2 CLEC5A CLMP CLSTN2 CLUL1 CNTN1 COL1A1 COMT CPA1 CPB1 CRKL CSTB CTRC CTSD CTSH CTSL CTSO CTSZ CXCL1 CXCL16 DAB2 DCN DDC DECR1 DIABLO DKK1 DLK1 DPP7 EGFR ENO2 ENPP7 ENTPD5 EPCAM EPHB4 F11R FABP2 FABP4 FAM3C FAS FBP1 FCRL1 FGF21 FGF23 FKBP4 GAL GDF15 GDF2 GHRL GLO1 GLRX GRAP2 GRN HAO1 HAVCR1 HBEGF HDGF HSPG2 ICAM2 IDUA IGFBP1 IGFBP2 IGFBP7 IGFBPL1 IKBKG IL16 IL17D IL17RA IL18 IL18BP IL27 IL2RA IL36R IL4R IL6 IL6R ITGB1BP2 ITGB2 ITGB7 KITLG KLK10 KLK6 KYAT1 LEP LGALS3 LGALS4 LILRA5 LPL LRIG1 LRP11 LTBR MARCO MB MCFD2 MEP1B MEPE MERTK METRNL MMP12 MMP2 MMP3 MMP7 MMP9 MPO NADK NECTIN2 NOMO1 NOTCH3 NPDC1 NPPB NPTXR NQO2 OLR1 PAG1 PAPPA PARP1 PCSK9 PDCD1LG2 PECAM1 PGF PGLYRP1 PI3 PIGR PILRB PLAT PLAUR PON3 PPP1R2 PRELP PRSS27 PRSS8 PRTN3 PTX3 QDPR RARRES2 REG4 REN RETN RNASE3 ROR1 RTN4R S100P SCGB3A2 SDC4 SELE SELP SELPLG SEMA3F SERPINA12 SERPINB6 SERPINB8 SIGLEC7 SIRPA SLAMF7 SNAP23 SOD2 SORT1 SOST SPON1 SPON2 SPP1 SRC SSC4D STK4 SUMF2 TEK TF TFF2 TFF3 TFPI TGM2 THBS2 THOP1 THPO TIMP4 TINAGL1 TNFRSF10A TNFRSF10B TNFRSF10C TNFRSF11A TNFRSF11B TNFRSF13B TNFRSF14 TNFRSF1A TNFRSF1B TNFSF13B TRAP TREML2 TSHB TXNDC5 TYMP TYRO3 USP8 VCAN VEGFD VSIG2 VWF XCL1
Column: 41467_2020_20079_MOESM10_ESM.xlsx-Supplementary_Data_7-Unnamed_1
Caption: measurements across all panels with missingness or below-LOD proportion greater than 40% (Supplementary Data **7**)  Supplementary Data 7

Genes (272): ACE2 ACP5 ACP6 ADAMTS13 ADGRE2 ADGRG2 ADM AGER AGRP AHCY ALCAM ALDH1A1 AMBP ANGPT1 ANGPT2 ANGPTL1 ANGPTL7 ANPEP ANXA11 ANXA4 APEX1 APLP1 ARG1 AXL AZU1 BAG6 BLMH BMP6 BOC CA13 CA5A CANT1 CASP3 CBLIF CCDC80 CCL15 CCL16 CCL17 CCL2 CCL24 CCL3 CD163 CD164 CD1C CD2AP CD4 CD40LG CD79B CD84 CD93 CDH2 CDH5 CDHR5 CEACAM8 CHI3L1 CHIT1 CHRDL2 CLEC5A CLMP CLSTN2 CLUL1 CNTN1 COL1A1 COMT CPA1 CPB1 CRKL CSTB CTRC CTSD CTSH CTSL CTSO CTSZ CXCL1 CXCL16 DAB2 DCN DDC DECR1 DIABLO DKK1 DLK1 DPP7 EGFR ENO2 ENPP7 ENTPD5 EPCAM EPHB4 F11R F2R F3 FABP2 FABP4 FABP6 FAM3C FAS FBP1 FCGR2B FCRL1 FGF21 FGF23 FKBP4 FST GAL GDF15 GDF2 GH1 GHRL GLO1 GLRX GRAP2 GRN HAO1 HAVCR1 HBEGF HDGF HMOX1 HSPB1 HSPG2 ICAM2 IDUA IGFBP1 IGFBP2 IGFBP7 IGFBPL1 IKBKG IL16 IL17D IL17RA IL18 IL18BP IL1R1 IL1R2 IL1RN IL27 IL2RA IL33R IL36R IL4R IL6 IL6R ITGB1BP2 ITGB2 ITGB7 KITLG KLK10 KLK6 KYAT1 LDLR LEP LGALS3 LGALS4 LGALS9 LILRA5 LPL LRIG1 LRP11 LTBR MARCO MB MCFD2 MEP1B MEPE MERTK METRNL MMP12 MMP2 MMP3 MMP7 MMP9 MPO NADK NECTIN2 NOMO1 NOTCH3 NPDC1 NPPB NPTXR NQO2 OLR1 OSCAR PAG1 PAPPA PARP1 PCSK9 PDCD1LG2 PDGFA PDGFB PECAM1 PGF PGLYRP1 PI3 PIGR PILRB PLAT PLAU PLAUR PON3 PPP1R2 PRELP PRSS27 PRSS8 PRTN3 PTX3 QDPR RARRES2 REG4 REN RETN RNASE3 ROR1 RTN4R S100P SCGB3A2 SDC4 SELE SELP SELPLG SEMA3F SERPINA12 SERPINB6 SERPINB8 SERPINE1 SFTPD SIGLEC7 SIRPA SLAMF7 SNAP23 SORT1 SOST SPON1 SPON2 SPP1 SRC SSC4D STK4 SUMF2 TEK TFF2 TFF3 TFPI TFRC TGM2 THBD THBS2 THOP1 THPO TIMP4 TINAGL1 TNFRSF10A TNFRSF10B TNFRSF10C TNFRSF11A TNFRSF11B TNFRSF13B TNFRSF14 TNFRSF1A TNFRSF1B TNFSF13B TREML2 TSHB TXNDC5 TYMP TYRO3 USP8 VCAN VEGFD VSIG2 VWF XCL1
Column: 41467_2020_20079_MOESM10_ESM.xlsx-Supplementary_Data_7-Unnamed_2
Caption: measurements across all panels with missingness or below-LOD proportion greater than 40% (Supplementary Data **7**)  Supplementary Data 7

Genes (272): ACE2 ACP5 ACP6 ADAMTS13 ADGRE2 ADGRG2 ADM AGER AGRP AHCY ALCAM ALDH1A1 AMBP ANGPT1 ANGPT2 ANGPTL1 ANGPTL7 ANPEP ANXA11 ANXA4 APEX1 APLP1 ARG1 AXL AZU1 BAG6 BLMH BMP6 BOC CA13 CA5A CANT1 CASP3 CCDC80 CCL15 CCL16 CCL17 CCL2 CCL24 CCL3 CD163 CD164 CD1C CD2AP CD4 CD40LG CD79B CD84 CD93 CDH2 CDH5 CDHR5 CEACAM8 CHI3L1 CHIT1 CHRDL2 CLEC5A CLMP CLSTN2 CLUL1 CNTN1 COL1A1 COMT CPA1 CPB1 CRKL CSTB CTRC CTSD CTSH CTSL CTSO CTSZ CXCL1 CXCL16 DAB2 DCN DDC DECR1 DIABLO DKK1 DLK1 DPP7 EGFR ENO2 ENPP7 ENTPD5 EPCAM EPHB4 F11R F2R F3 FABP2 FABP4 FABP6 FAM3C FAS FBP1 FCGR2B FCRL1 FGF21 FGF23 FKBP4 FST GAL GDF15 GDF2 GH1 GHRL GLO1 GLRX GRAP2 GRN HAO1 HAVCR1 HBEGF HDGF HMOX1 HSPB1 HSPG2 ICAM2 IDUA IGFBP1 IGFBP2 IGFBP7 IGFBPL1 IKBKG IL16 IL17D IL17RA IL18 IL18BP IL1R1 IL1R2 IL1RN IL27 IL2RA IL33R IL36R IL4R IL6 IL6R ITGB1BP2 ITGB2 ITGB7 KITLG KLK10 KLK6 KYAT1 LDLR LEP LGALS3 LGALS4 LGALS9 LILRA5 LPL LRIG1 LRP11 LTBR MARCO MB MCFD2 MEP1B MEPE MERTK METRNL MMP12 MMP2 MMP3 MMP7 MMP9 MPO NADK NECTIN2 NOMO1 NOTCH3 NPDC1 NPPB NPTXR NQO2 OLR1 OSCAR PAG1 PAPPA PARP1 PCSK9 PDCD1LG2 PDGFA PDGFB PECAM1 PGF PGLYRP1 PI3 PIGR PILRB PLAT PLAU PLAUR PON3 PPP1R2 PRELP PRSS27 PRSS8 PRTN3 PTX3 QDPR RARRES2 REG4 REN RETN RNASE3 ROR1 RTN4R S100P SCGB3A2 SDC4 SELE SELP SELPLG SEMA3F SERPINA12 SERPINB6 SERPINB8 SERPINE1 SFTPD SIGLEC7 SIRPA SLAMF7 SNAP23 SOD2 SORT1 SOST SPON1 SPON2 SPP1 SRC SSC4D STK4 SUMF2 TEK TFF2 TFF3 TFPI TFRC TGM2 THBD THBS2 THOP1 THPO TIMP4 TINAGL1 TNFRSF10A TNFRSF10B TNFRSF10C TNFRSF11A TNFRSF11B TNFRSF13B TNFRSF14 TNFRSF1A TNFRSF1B TNFSF13B TREML2 TSHB TXNDC5 TYMP TYRO3 USP8 VCAN VEGFD VSIG2 VWF XCL1
Column: 41467_2020_20079_MOESM10_ESM.xlsx-Supplementary_Data_7-Unnamed_3
Caption: measurements across all panels with missingness or below-LOD proportion greater than 40% (Supplementary Data **7**)  Supplementary Data 7

Genes (234): ACE2 ACP6 ADAMTS13 ADGRE2 ADGRG2 ADM AGRP AHCY ALCAM ALDH1A1 AMBP ANGPT1 ANGPT2 ANGPTL1 ANGPTL7 ANPEP ANXA11 ANXA4 APEX1 APLP1 ARG1 AXL AZU1 BAG6 CA13 CA5A CANT1 CASP3 CCDC80 CCL15 CCL16 CCL17 CCL2 CCL24 CCL3 CD163 CD164 CD1C CD2AP CD4 CD40LG CD79B CD84 CD93 CDH2 CDH5 CDHR5 CEACAM8 CHI3L1 CHIT1 CHRDL2 CLEC5A CLMP CLSTN2 CLUL1 CNTN1 COL1A1 COMT CPA1 CPB1 CRKL CSTB CTRC CTSD CTSH CTSL CTSO CTSZ CXCL1 CXCL16 DAB2 DCN DDC DECR1 DIABLO DLK1 DPP7 EGFR ENO2 ENPP7 ENTPD5 EPHB4 FABP2 FABP4 FAM3C FAS FBP1 FCRL1 FKBP4 GAL GDF15 GHRL GLO1 GLRX GRAP2 GRN HAO1 HAVCR1 HDGF HMOX1 HSPG2 ICAM2 IDUA IGFBP1 IGFBP7 IGFBPL1 IKBKG IL16 IL17D IL17RA IL18 IL1R1 IL1R2 IL1RN IL27 IL36R IL4R IL6 IL6R ITGB1BP2 ITGB2 ITGB7 KITLG KLK10 KLK6 KYAT1 LEP LILRA5 LPL LRIG1 LRP11 LTBR MARCO MB MCFD2 MEP1B MEPE MERTK METRNL MMP12 MMP2 MMP3 MMP7 MMP9 MPO NADK NECTIN2 NOMO1 NPDC1 NPPB NPTXR NQO2 PAG1 PAPPA PARP1 PCSK9 PDCD1LG2 PECAM1 PGF PGLYRP1 PI3 PILRB PLAUR PON3 PPP1R2 PRELP PRSS27 PRSS8 PRTN3 PTX3 QDPR RARRES2 REG4 REN RETN RNASE3 ROR1 RTN4R S100P SCGB3A2 SDC4 SELE SELP SELPLG SEMA3F SERPINA12 SERPINB6 SERPINB8 SFTPD SIGLEC7 SLAMF7 SNAP23 SOD2 SORT1 SOST SPON1 SPON2 SPP1 SRC SSC4D STK4 SUMF2 TEK TF TFF2 TFF3 TFPI TGM2 THBS2 THOP1 THPO TIMP4 TINAGL1 TNFRSF10A TNFRSF10B TNFRSF10C TNFRSF11A TNFRSF11B TNFRSF13B TNFRSF14 TNFRSF1A TNFRSF1B TNFSF13B TREML2 TRRAP TSHB TXNDC5 TYMP TYRO3 USP8 VCAN VEGFD VSIG2 XCL1
Column: 41467_2020_20079_MOESM10_ESM.xlsx-Supplementary_Data_7-Unnamed_5
Caption: measurements across all panels with missingness or below-LOD proportion greater than 40% (Supplementary Data **7**)  Supplementary Data 7

Genes (133): ACP6 ADAMTS13 ADGRE2 AGRP AMBP ANPEP BAG6 BMP6 CA5A CCDC80 CCL15 CCL16 CCL17 CCL2 CCL24 CCL3 CD163 CD164 CD1C CD2AP CD4 CD93 CDH5 CDHR5 CHI3L1 CHIT1 CHRDL2 CLEC5A CLMP CLSTN2 CLUL1 CNTN1 CTRC CTSD CTSH CXCL16 DDC DLK1 DPP7 EGFR ENPP7 ENTPD5 EPCAM FABP2 FCRL1 FKBP4 GDF15 GHRL GLO1 GRN HAVCR1 HBEGF HSPG2 ICAM2 IGFBPL1 IL16 IL17D IL17RA IL18 IL27 IL2RA IL36R IL6R ITGB2 KITLG KLK10 LGALS3 LGALS4 LILRA5 LPL LRIG1 LRP11 MARCO MEP1B MEPE MERTK MMP12 MMP3 MMP7 MPO NECTIN2 NOMO1 NPTXR PAPPA PCSK9 PDCD1LG2 PECAM1 PIGR PILRB PLAUR PON3 PRELP PRSS27 QDPR RARRES2 RETN RNASE3 RTN4R SDC4 SELE SELP SELPLG SERPINA12 SERPINB8 SIRPA SLAMF7 SOST SPON1 SPP1 SSC4D STK4 SUMF2 TEK TFF3 TFPI TGM2 THOP1 THPO TIMP4 TINAGL1 TNFRSF10A TNFRSF10B TNFRSF10C TNFRSF11A TNFRSF13B TNFRSF1A TNFRSF1B TRAP TYMP TYRO3 VCAN VWF XCL1
Column: 41467_2020_20079_MOESM12_ESM.xlsx-Supplementary_Data_9-Unnamed_1
Caption: thresholds (P < 1 × 10−6, with the majority at P < 1 × 10−**9**)  Supplementary Data 9

Genes (6): ACP6 CTSO DPP7 GRN IL33R PON3
Column: 41467_2020_20079_MOESM17_ESM.xlsx-Supplementary_Data_14-Unnamed_1
Caption: Supplementary Data 14

Genes (39): ACP5 ANPEP CA5A CCL2 CD163 CDH5 CHIT1 COMT CTSD CTSH EPCAM FCGR2B GLO1 HMOX1 HSPB1 IL2RA IL6R LDLR LGALS9 LPL MARCO MERTK MMP12 MMP3 NOMO1 PAPPA PCSK9 PLAU QDPR SELE SFTPD SLAMF7 TFPI TFRC TNFRSF11A TNFSF13B TYMP TYRO3 VWF
Column: 41467_2020_20079_MOESM20_ESM.xlsx-Supplementary_Data_17-Unnamed_1
Caption: Supplementary Data 17

Paper: PMC7729872
